Paper: PMC9662203 (part 2 of 2)
Source: Rummagene, which extracts columns of genes from supplementary tables. Genes are given as human symbols even where the study used another organism, and not in the table's order.

Column: PSP4-11-1527-s007.xlsx-Sepsis-Node_Name
Caption: that were common to multiple drug‐ADR pairs and distinct to ADRs (Figure 3a, File **S3**)  File S3  Click here for additional data file
Genes (305): P2RY12, CHRM1, MYD88, GRPR, TLR1, BIRC3, GPER1, LY96, APLNR, GRP, HCAR3, GAST, GRM6, AGTR2, DRD5, IFNA2, CHRM3, SOCS3, ANXA1, S1PR2, OPRL1, IL7R, TAS2R39, RELA, HTR5A, NFKB2, AAK1, GPR55, TAS2R30, TAS2R7, LPAR3, NPB, POMC, IL1B, TAS2R38, GPR17, OPRD1, TAS2R10, GNAI1, LHCGR, TNFRSF1A, P2RY2, RLN3, NPBWR1, CCR1, CCR4, OXGR1, LPAR1, NPY2R, PF4, TAS2R50, GCGR, TRAF6, TAS2R43, CXCL13, PENK, SSTR2, GCG, TAB3, NTS, NPBWR2, TAS2R4, C5, CCL23, DRD1, HTR2C, CHRM2, CCR3, MGST1, CXCL6, TAS2R42, NPS, CCL27, ADRA1D, TLR6, CXCL3, CNR2, GNAI3, IL7, FPR2, EDNRB, C6, S1PR4, CXCL5, GALR2, PTGER3, GALR3, S1PR5, TAS2R20, ACKR3, EDN1, HTR1F, CXCL10, LTA, NFKBIA, GCSH, DRD3, HTR1D, RXFP3, NPW, CSF2, CCR8, CCR10, CORT, CFH, SOCS1, MTNR1A, CHRM4, MCHR1, P2RY14, HTR1A, CCR7, CD14, TLR4, GNAT3, CCR9, SSTR5, CRH, GABBR2, APOE, EDN3, CXCR1, FPR3, IRAK4, TFRC, FYN, DRD4, CD86, SAA1, CARD11, PMCH, NOD1, NPY5R, IRAK1, CXCL1, MTNR1B, TRAF2, PIK3CB, DLD, BTK, HTR1E, HRH3, CXCR4, JAK3, TNF, IL2RA, CCL5, C3, OXER1, CYP3A4, GNRHR, MCHR2, CXCL16, PNOC, NMU, HRH4, TAS2R19, TAS2R3, GSN, GNAI2, JAK1, CD80, DRD2, GRM2, BDKRB1, C3AR1, TAS2R16, KNG1, TAS2R31, F7, SERPING1, CCL21, BIRC2, NPSR1, LPAR2, S1PR3, ADRA2C, PTGDR2, CXCR2, IKBKB, TAS2R46, NMS, APP, NMUR2, TAS2R8, IFNG, IL2, P2RY13, GNB1, CXCR6, APOC1, OPRK1, SSTR4, WNT5A, APLN, GABBR1, CXCR3, STAT1, SUCNR1, PIK3R1, CCR2, OPRM1, CXCL8, NPY4R, NOD2, GAL, CXCR5, CXCL11, MGST2, CCR5, SSTR3, P2RY1, TRAF3, MAP3K14, P2RY4, PPBP, IL2RG, IL10RA, HCAR2, FN1, CASR, GNG2, AGT, NFKB1, NPY1R, HEBP1, GRM4, PIK3CA, CHUK, CYP1A2, F2, CCR6, GRIN2A, CALCA, PPY, TAS2R41, TNFRSF1B, CCL25, CCL19, CXCL12, NPY, SST, ADRB2, NMUR1, PIK3CD, GPR18, SYT1, IRS1, ADM, HTR1B, ADORA3, CXCL2, CXCL9, MGST3, GRM8, GRIN1, RXFP4, ADORA1, LPAR5, APOA1, F2R, IL2RB, TAS2R9, P2RY11, CCL16, CHRM5, CNR1, CFB, PYY, GALR1, PDYN, STAT3, JAK2, LTB4R, FPR1, TAS2R40, TIRAP, ALB, TAS2R1, GRIN2B, BDKRB2, TAS2R14, HTR2B, GHR, GRM7, SCN5A, SSTR1, CCL28, HTR2A, TAS2R60, S1PR1, INSL5, TAS2R45, GRIN2C, TAS2R5, ADRA2B, BBC3, ADRA2A, GRAP2, TTN, HCAR1, C5AR1, IL4, IL1R1, CCL20

Column: PSP4-11-1527-s007.xlsx-Hyperlipidemia-Node_Name
Caption: that were common to multiple drug‐ADR pairs and distinct to ADRs (Figure 3a, File **S3**)  File S3  Click here for additional data file
Genes (255): ALB, MGST1, CCR3, TAS2R3, SSTR4, NMUR1, GNAI1, TAS2R5, HTR1B, GALR3, OXGR1, SAA1, RXFP4, MCHR2, PYY, SLC25A13, SCN5A, POMC, GALR1, S1PR1, TAS2R39, HTR1A, CXCR3, INSL5, CCL21, PDYN, TAS2R14, FPR2, TFG, TAS2R50, DRD1, TAS2R42, GH1, APOA1, TAS2R8, PPBP, NPSR1, CCR1, CXCL11, CORT, APOA2, ADRA1D, CCL27, PMCH, PTPRA, GRIN2A, TAS2R30, TAS2R46, NPBWR2, APOC3, AGT, PTGDR2, HEBP1, DRD4, GNG2, LPAR1, CCL25, HTR1D, CCR9, NPY, NPY1R, CHRM4, ADRA1A, DRD2, F7, SSTR3, C5AR1, AGTR1, IRS1, FPR1, KL, HTR1E, GALR2, APP, GRM8, FSHR, GAL, HP, CCL5, S1PR3, CCR8, LDLR, ACKR3, ADRA2A, MGST2, CCR2, TAS2R45, GCG, GNAT3, CNR1, CXCL8, SUCNR1, TAS2R10, CHRM2, APLNR, CXCL10, CASR, LPAR5, GRM6, GRIN2C, NPY4R, HRH3, LPAR2, GABBR1, NPY2R, TRH, TAS2R9, RARA, F2, GPER1, PF4, AGTR2, KNG1, C3AR1, ADORA1, NMUR2, JAK2, CDCP1, APOB, DRD5, CCR4, CYP1A2, P2RY12, NPY5R, TAS2R4, HTR2B, TAS2R20, GNAI2, GRM7, SSTR2, CXCL12, NPHS1, LDLRAP1, PTGER3, ADRA2B, CHRM3, F5, APLN, CCL16, CHRM1, HCAR1, NPS, S1PR2, CCL19, APOC1, FPR3, GNB1, PTH, CCR7, ADM, CXCL16, ADRA2C, CCR5, EGFR, RLN3, CXCR5, MCHR1, CXCR6, OPRD1, NMS, CXCL6, MGST3, SST, CXCR1, GPR55, RXFP3, APOE, C3, P2RY13, ADRB1, JAK1, CCR6, JAK3, CXCL13, CYP3A4, TAS2R16, HCAR2, P2RY14, TAS2R1, GRM2, CXCL3, CXCL5, ADRA1B, CCR10, SHC1, P2RY4, CCL28, CXCR2, GNAI3, CNR2, FN1, HRH2, FOLR1, HTR6, ADORA3, CXCL2, HRH4, OPRK1, NPBWR1, BDKRB2, CHRM5, HTR2A, SSTR1, NPB, TAS2R40, S1PR4, CXCL1, S1PR5, APOA4, OPRL1, NMU, GRM4, PNOC, LPAR3, HTR7, TAS2R60, C5, TAS2R7, PENK, ADRB2, GCGR, HTR2C, CCL20, CD59, GPR17, APOC2, CXCR4, DRD3, SSTR5, TAS2R41, CRABP2, NPW, BDKRB1, LRP2, HTR5A, OXER1, TAS2R31, TAS2R38, TAS2R19, ANXA1, GRIN2B, ADRB3, HTR1F, PPY, GRIN1, GABBR2, P2RY11, CXCL9, HCAR3, HRH1, MTNR1B, GPR18, MTNR1A, CCL23, TAS2R43

Column: PSP4-11-1527-s007.xlsx-Hepatic_necrosis-Node_Name
Caption: that were common to multiple drug‐ADR pairs and distinct to ADRs (Figure 3a, File **S3**)  File S3  Click here for additional data file
Genes (15): MT-ND1, NDUFA2, HADH, NDUFAF2, GRIA1, OPRK1, FPR1, NDUFA12, OPRD1, NDUFA10, NDUFS4, CXCR2, OPRM1, TGFA, CNR2

Column: PSP4-11-1527-s007.xlsx-Pulmonary_edema-Node_Name
Caption: that were common to multiple drug‐ADR pairs and distinct to ADRs (Figure 3a, File **S3**)  File S3  Click here for additional data file
Genes (67): HTR1B, GHRH, ADRB2, UBC, ADRB1, F2R, BDKRB2, ACE2, BDKRB1, HTR2C, LPAR5, GNG2, GCG, ROCK1, CCR5, PTGIR, ADRA2A, ADRA1D, ADRA1A, CXCL2, ADRA1B, NMUR2, ACE, ADRA2C, NMS, ALB, GNB1, NPS, HIF1A, HTR2B, HTR1A, DRD2, GCGR, VEGFA, POMC, FPR1, NMUR1, DRD1, P2RY12, LPAR1, PMCH, EDN1, REN, CXCL8, NPSR1, EDNRA, APP, ADRA2B, LPAR2, DRD4, NMU, DRD5, P2RY11, SAA1, CCL23, DRD3, EGLN1, HTR1D, HTR2A, AGTR1, RLN3, FSHR, GPR17, KNG1, AGT, LPAR3, CASR

Column: PSP4-11-1527-s007.xlsx-Edema-Node_Name
Caption: that were common to multiple drug‐ADR pairs and distinct to ADRs (Figure 3a, File **S3**)  File S3  Click here for additional data file
Genes (330): CCL23, HSP90AA1, PIK3R2, ADCY7, HTR6, DRD2, TAS2R31, PPBP, PYY, GPR176, GPR17, EGLN1, APP, AGT, CRH, LPAR5, C5AR1, TAS2R5, HTR7, CXCL1, EDN1, P2RY13, GHRH, CXCR1, HTR1D, TAS2R14, PIK3CB, ACKR3, HIF1A, GPR20, MYL4, INSL3, FPR2, LPAR1, GPR84, TAS2R45, OPRK1, S1PR2, ADCY1, GNAI2, ADCY8, FSHR, MCHR1, PENK, PF4, HRH2, GABBR1, GPR27, ROCK1, GRM8, AVP, PTGER2, CAV1, FGF7, RLN2, ADCY9, GNAI3, GRM2, VIPR2, NPY5R, GFAP, CHRM4, GALR1, GRM7, CCR2, PMCH, TAS2R4, CXCL13, SUCNR1, P2RY14, NMU, CXCL6, PTH1R, GPR32, CCL21, ADCY5, C5, CCL20, PLAT, TAS2R60, CCR1, GIPR, CHRM1, RXFP3, CHRM3, ADCY3, HTR1A, OPRL1, ADRA1A, TAS2R40, CCR8, TTR, GPHB5, CXCL3, GLP2R, PTGER3, CCR7, S1PR1, TAS2R46, CCR9, ADRA1B, TAS2R38, GCG, FPR1, NMUR2, OXGR1, POMC, KNG1, NMUR1, SRC, PTHLH, LHCGR, PDE4A, CGA, BDKRB2, PNOC, GABBR2, VEGFA, BDKRB1, HRH4, GRM6, TAS2R20, GALR3, SST, INSL5, NRG1, SSTR3, PTK6, CCL28, PIK3R1, DMD, HEBP1, CXCR2, HTR2C, ADCYAP1R1, GPR83, TNFRSF1A, EGFR, MC1R, TNF, HCAR2, AGTR2, APLNR, DRD1, PTGER4, PLAU, P2RY4, ADM, CALCB, PTGIR, GPBAR1, NPY, CCR4, ADRA2A, FYN, ADORA3, PDE4B, GPER1, SCTR, UBC, CNR2, SSTR1, DRD4, NPY4R, FGF10, HTR4, CXCL11, PLG, NPBWR1, TAS2R7, AVPR2, S1PR5, RAMP3, PTGDR2, TAS2R16, APOE, ADORA2A, ADORA1, TAS2R41, FPR3, HCAR1, C3AR1, NPSR1, HTR1F, HTR5A, ANXA1, NPS, CHRM2, PDYN, CCR6, CORT, F2R, GPR45, CXCL12, GPR18, NPBWR2, ADRB2, ADRA2C, NPW, HTR2A, MCHR2, PTH, C3, TAS2R8, LAT, ALB, GCGR, CXCL2, MC3R, CXCR4, HRH3, TAS2R30, RLN3, CXCL9, AVPR1A, F2, OPRD1, ADRB1, TEK, SLC25A13, PPY, ADORA2B, HTR1B, P2RY11, CCL27, ACE2, REN, SCT, RAMP1, S1PR3, SSTR2, TAS2R3, LHB, NMS, LPAR3, GPHA2, TAS2R1, ADRA1D, P2RY12, TSHR, HTR2B, MC2R, TAS2R19, GAL, GHRHR, ADCYAP1, ADM2, CALCRL, MC5R, GPR25, VIPR1, CCR3, TAS2R39, MTNR1A, HCAR3, NPB, CASR, GPR55, MLNR, IAPP, PTH2, GPR150, APLN, ADCY4, CCR10, CCL5, MTNR1B, RXFP1, LPAR2, ADRB3, SSTR5, ACE, TAS2R9, VIP, CCR5, HTR1E, CXCL16, PTK2, S1PR4, CALCR, CALM3, CXCL10, IL2, PTH2R, PIK3CA, DRD3, GPR15, NPY1R, GRM4, CCL25, OXER1, HRH1, CHRM5, TAS2R42, CXCR3, CXCR6, CRHR1, CALCA, PTGDR, CXCL5, RXFP2, NPY2R, GNAI1, CXCL8, CCL19, CNR1, TAS2R10, GIP, SAA1, GNB1, GNAT3, SSTR4, ADRA2B, RAMP2, TAAR1, AVPR1B, RXFP4, CXCR5, TAS2R50, ADCY6, FSHB, GALR2, AGTR1, GNAS, TAS2R43, DRD5, TSHB, GNG2, EDNRA, CCL16

Column: PSP4-11-1527-s007.xlsx-Tardive_dyskinesia-Node_Name
Caption: that were common to multiple drug‐ADR pairs and distinct to ADRs (Figure 3a, File **S3**)  File S3  Click here for additional data file
Genes (374): GNB1, DRD1, CNR2, ADORA1, UTS2B, CXCL1, P2RY4, SSTR2, ARRB2, PTGFR, LHCGR, ADORA2B, HTR5A, TAC3, BDKRB2, CXCL11, GNRH1, KISS1R, VIPR2, NTSR1, TACR1, NTSR2, F2R, GPHB5, CCL27, TSHB, P2RY11, LPAR3, OXER1, AVPR1B, FPR2, C5AR1, DRD3, FFAR2, S1PR3, GPHA2, CNR1, CORT, OXGR1, CXCL10, EDNRA, CALCA, CCKAR, CYSLTR2, PTGDR2, ADM2, GPR150, GALR1, CXCR3, GRPR, GNRHR, GPR4, PNOC, ALB, DRD5, CCR1, ADRA1D, LPAR4, CGA, NMU, OPRD1, SSTR1, C3, PPBP, CCL20, GPR84, MC3R, GNA15, HCRTR2, FPR1, GRIN2A, P2RY13, LTB4R2, GNAI1, TAS2R30, SSTR5, CHRM3, EDN1, PENK, LHB, UTS2, OXT, MTNR1B, GPR176, CXCL16, CXCR2, ADCYAP1R1, MLN, RXFP2, GPR83, MC1R, PF4, CCR9, GNG2, TAS2R45, GIP, HTR4, RAMP1, CXCL12, MGST2, CCR4, NPY5R, CXCL13, PTGER4, F2RL2, ADORA3, FSHB, TACR3, F2RL3, C3AR1, TAS2R14, PROK1, GRIN2B, BDKRB1, GRM7, GRM1, CCL21, OPN4, FPR3, NPW, TAS2R40, RAMP3, ADRA1A, TAS2R38, MTNR1A, GPR132, TAS2R1, GPR27, PPY, NMBR, NPSR1, TAS2R60, TAS2R39, TAS2R31, OPRL1, RAMP2, GPR55, TRHR, GHRHR, CXCL5, TAS2R8, APOE, CCL23, MC5R, INSL3, ADM, HTR1A, F2, AKT1, HTR1E, TAS2R7, TAS2R43, MLNR, GABBR1, MGST1, ADRB2, GHRL, GALR3, SCT, MCHR1, S1PR4, INSL5, TACR2, TAS2R16, P2RY6, CCKBR, CXCL3, CCL16, P2RY2, GRIN1, PROK2, NMS, CCR8, P2RY10, ADRB3, RXFP4, RXFP3, C5, ADRA2A, CCL5, P2RY12, HRH2, CXCL2, GIPR, CXCL6, GPR32, PDE4B, HTR2B, GABBR2, CRHR1, GNAT3, TAAR1, TAS2R13, CXCR6, HRH1, GNAI3, CXCR5, SUCNR1, TAS2R41, SSTR4, CCR6, GRM4, QRFPR, FFAR3, NMUR1, PTGDR, NPFFR1, S1PR2, PTH2, GPR18, GCG, CCL25, TAS2R4, HCAR2, EDNRB, OPRM1, ANXA1, ADRA2B, RLN2, HTR7, GRM8, SSTR3, EDN2, TAS2R20, GHSR, CYP1A2, GPR15, MCHR2, HCRT, CHRM1, GNA11, MC2R, NPBWR1, CHRM4, GPBAR1, GPR65, PTH, NMUR2, CCR2, LPAR6, S1PR5, LPAR1, GNAQ, PTGER2, LTB4R, TAS2R9, OXTR, DRD4, CALCB, SAA1, PDYN, ADRA2C, PTH2R, NTS, GNAI2, CRH, FFAR1, GPR25, GPR17, TRH, PMCH, CCR7, P2RY1, NMB, NPY1R, CCR5, NPFFR2, PTGER3, NPY2R, ACKR3, HTR6, PYY, GPR20, GPRC6A, CHRM2, HTR1F, GAST, FSHR, AVPR1A, OPRK1, CXCL9, NPBWR2, EDN3, S1PR1, HCAR3, AGTR2, CALCRL, ADCYAP1, CXCR4, CXCR1, TAS2R19, HCAR1, HCRTR1, APLN, RXFP1, CYSLTR1, HTR2C, PTH1R, TAS2R3, RLN3, GPR68, HRH4, GPR45, ADRA1B, VIP, GRM2, POMC, HEBP1, QRFP, GRM5, KNG1, F2RL1, HTR1D, NPY, CCL28, CALM3, CXCL8, PTAFR, GAL, LPAR2, APP, GRM6, VIPR1, TAS2R10, PTGIR, PTHLH, TAC1, IAPP, UTS2R, XCR1, HTR1B, KISS1, PTGER1, APLNR, CALCR, TSHR, CCL19, TAS2R46, ADRB1, HTR2A, TAS2R42, CHRM5, GNA14, GCGR, NPFF, AGT, DRD2, GLP2R, TAS2R50, GALR2, TAS2R5, GRP, SCTR, P2RY14, SST, GPER1, NPY4R, CASR, NPB, CCK, CYP3A4, PROKR2, GNRH2, CCR3, NPS, HRH3, GNAS, XCL2, PROKR1, XCL1, LPAR5, GHRH, MGST3, CCR10

Column: PSP4-11-1527-s007.xlsx-Cardiac_arrest-Node_Name
Caption: that were common to multiple drug‐ADR pairs and distinct to ADRs (Figure 3a, File **S3**)  File S3  Click here for additional data file
Genes (93): PMCH, ADRB3, HRAS, LPAR1, ACTN2, GCGR, GRIA1, CCL5, TGFB1, TGFBR2, NDUFB11, GCG, AKT1, DRD4, DRD2, P2RY11, PRKCG, CALM3, LPAR3, HTR6, HTR1A, PPP1R15A, ADRB1, DRD5, TNNC2, RLN3, AGT, LPAR5, LPAR2, CXCL8, HTR2C, HRH1, CCL23, ADRB2, MT-ND1, PPP3CA, ANK2, LDLR, ALB, GNG2, GPR17, ADRA2A, TFRC, HTR2A, SCT, TGFBR1, INS, DRD3, HTR7, EDN1, BDKRB1, ADRA2C, CHRM1, SCN5A, NMUR1, RYR2, APOE, APOB, NMU, SPTBN2, LDLRAP1, SPAST, TTR, TNFRSF1A, PDYN, POMC, ADRA2B, APP, NPS, TNF, NPSR1, GNAS, GNAI2, CHRM3, HRH4, BDKRB2, CHRM2, ADRA1B, SOS1, ADRA1A, CASR, SAA1, KNG1, GABBR1, DRD1, GRB2, ADRA1D, NMUR2, SPTBN1, GNB1, TNNC1, PPBP, NMS

Column: PSP4-11-1527-s007.xlsx-Proteinuria-Node_Name
Caption: that were common to multiple drug‐ADR pairs and distinct to ADRs (Figure 3a, File **S3**)  File S3  Click here for additional data file
Genes (117): LRP2, PPARG, RXRG, PIK3CA, PIK3R2, LCK, PPBP, NCK1, RARB, EGFR, CFTR, AGT, KIT, APOA1, B2M, YES1, DERL1, NPHS1, FGF7, EREG, PTGDR2, FYN, FGF5, HP, PAK2, FGF20, LYN, CD2AP, NCOA3, CD80, FGFR3, KLB, SAA1, VEGFA, FGF2, STAT5B, SCARB2, INS, SHC1, OCRL, FGF19, CFH, NCK2, NCOR2, RXRA, RXRB, ABL2, FGF3, EPHA2, FGFR1, KL, FGF6, PPARA, TTR, FGF8, FGF22, REN, ALB, FGF16, FRS2, RARG, SCN5A, ERBB2, HRAS, GRB2, ERBB4, HBEGF, NRG1, FGA, SRC, SOS1, LAT, RHOA, ABL1, FGF9, PTPN22, PIK3CB, FGFR4, FGF23, RARA, BTC, FGF17, CDC42, FGF4, KITLG, PIK3R1, PTK6, FGFR2, TEK, FN1, JAK2, PDGFRB, NCOR1, HLA-DPB1, KDR, PTK2, FGF10, PAK1, ADRA1B, FGF1, POMC, PTPN11, PDPK1, CRABP2, HLA-DRB1, APOE, FGF18, HDAC3, AGTR1, HLA-DQA1, MED1, RET, NRG4, INSR, CTSL, ACE, HSP90AA1

Column: PSP4-11-1527-s007.xlsx-Gastric_ulcer-Node_Name
Caption: that were common to multiple drug‐ADR pairs and distinct to ADRs (Figure 3a, File **S3**)  File S3  Click here for additional data file
Genes (345): SSTR1, S1PR5, FGF9, HCAR3, GNAI3, TAS2R39, GRB2, P2RY4, CXCL1, CCR6, CCR10, GRM4, FGFR2, NPY2R, ADRB3, DRD3, GPR55, ADRA2C, GABBR2, TSHB, FGF18, TAS2R4, PIK3CD, OPRK1, SSTR5, MCHR1, NRG4, TAS2R42, HRH2, ANGPT1, OXER1, PIK3R1, ERBB2, KNG1, CASR, FGF20, GPHA2, APP, ATM, GLP2R, MC2R, CCL20, FGF5, OXT, GPR18, GPR20, GRM2, ADRB2, NTRK1, FGF3, FGF10, PDE4B, MTNR1A, CHRM2, CXCR1, TAS2R43, NPY4R, FPR2, NPBWR1, PIK3R2, NPY, SSTR3, AGTR2, C5, CHRM4, PTPN11, GPR32, RXFP3, FGF2, HTR2B, APLN, HBEGF, CCL28, RXFP4, PPY, GNB1, GIP, INSL3, CALCRL, CXCL5, DRD1, PENK, KL, GPR27, TP53, ADRA2B, CCR1, GHRH, TAS2R14, MC5R, CXCR2, PTGER2, GPR25, GPR45, HTR1B, PTGDR, GRM5, PTH2R, ADORA3, CCL16, PDGFA, HTR2A, HTR1A, PMCH, GPER1, SCT, CHRM5, TAS2R50, TEK, KIT, PDYN, RLN3, ADM, CCR8, ADRA2A, PTGER3, CGA, CORT, GAST, BTC, CCK, FGF6, GNG2, NPY5R, HTR1F, ADRA1D, RAMP3, CXCR3, TSHR, FN1, HTR2C, NRG1, DERL1, NMUR2, EGF, PNOC, NMS, SSTR2, CALCB, ADRA1A, NPW, ADORA2B, FPR1, GHRL, PTGS2, RLN2, CXCL8, TAS2R41, PDGFRB, DRD5, PTGIR, NPB, ERBB4, GPR17, NPBWR2, FPR3, P2RY12, TAS2R7, GRM6, GNAT3, NPSR1, SOS1, CCL27, OXGR1, PF4, HRH3, C5AR1, LTA, SAA1, CCR5, TAS2R5, HTR6, GRM7, S1PR4, PIK3CA, GNAI1, CXCL10, IL2, C3AR1, S1PR2, APLNR, GCGR, GABBR1, HTR4, BDKRB2, CXCL3, TAS2R38, RAMP2, CXCL12, CNR2, HGF, PTHLH, FGFR4, GRB7, NPS, TAS2R60, TAS2R3, CCR7, ADORA1, LHB, ADORA2A, MET, CRK, HCAR1, HCAR2, TAS2R8, CXCL9, FGFR1, TNF, KLB, CXCL13, HTR1D, CCR3, P2RY13, FGF7, CFTR, RAMP1, BDKRB1, FRS2, GIPR, GAL, PTH1R, SHC1, FGFR3, S1PR3, MC3R, GPBAR1, LPAR2, FSHB, ADCYAP1, RXFP1, P2RY11, FSHR, FGF22, CHRM1, EREG, LPAR3, C3, HTR1E, CXCL2, TAS2R31, GCG, TAS2R46, ANXA1, S1PR1, GALR1, MC1R, PTH, CCL25, GALR3, PDGFRA, ADRA1B, FGF8, FGF16, EGFR, SUCNR1, EDN1, TAS2R30, TAS2R1, GRM8, TAAR1, NMU, FGF19, FGF1, FGF17, CXCR4, CXCR5, VIPR1, VIPR2, TAS2R20, RXFP2, CRHR1, INSL5, CCR4, P2RY14, CXCL6, LPAR1, PPBP, GALR2, HTR7, CALCA, CNR1, TAS2R10, FGF23, TAS2R45, ADM2, TAS2R40, PTH2, CCL5, PYY, DRD4, ADRB1, TAS2R9, GNAS, CRH, LHCGR, ACKR3, AGT, HRH4, PTGDR2, DRD2, HEBP1, CALCR, OPRL1, CCL21, GPR150, CCL19, GNAI2, CRKL, OPRD1, OXTR, PTGER4, GPR15, ALB, FGF4, CCR2, CCL23, VIP, CXCR6, GPHB5, MCHR2, NMUR1, SCTR, NPY1R, HRAS, ADCYAP1R1, CCR9, MTNR1B, CXCL16, IAPP, GPR84, POMC, CXCL11, TAS2R16, HTR5A, SST, GPR176, SSTR4, GPR83, TAS2R19, HRH1, CHRM3, GHRHR, PIK3CB, LPAR5

Column: PSP4-11-1527-s007.xlsx-Cerebral_infarction-Node_Name
Caption: that were common to multiple drug‐ADR pairs and distinct to ADRs (Figure 3a, File **S3**)  File S3  Click here for additional data file
Genes (253): C3, LDLR, CCR3, GNAI2, HTR1D, NPB, HRH4, TAS2R16, MET, NPS, CCR7, HTR1F, OXGR1, ACKR3, TAS2R20, PIK3CA, S1PR5, PIK3CB, DRD1, POMC, TAS2R1, CXCL9, CCR9, MTNR1B, P2RY12, FPR1, CXCL13, ADRA2C, GNB1, APLNR, GHRL, C5AR1, HCAR1, SUCNR1, C5, NPY4R, CRH, TAS2R39, S1PR3, CHRM1, GPR18, S1PR4, SSTR1, ADRA1A, FPR2, HTR1E, RAMP1, NMUR2, HTR2B, DRD4, PPY, AGT, PLG, HBEGF, CXCL8, GALR2, HTR6, GNAT3, GCGR, MCHR1, OPRL1, PTK2, GPR17, TAS2R43, CCR6, NPY2R, FPR3, HGF, CXCL16, GABBR2, SAA1, RAMP2, OPRD1, GAL, LPAR3, TAS2R3, ADM, TAS2R8, ADORA3, DRD5, HTR1A, ADORA1, NPY1R, GNAI1, SST, KNG1, GRM4, EDN1, TAS2R5, ADRA2B, PENK, CXCR6, HTR2C, LPAR1, P2RY2, GABBR1, CCR1, HRH3, CXCL10, TAS2R38, CHRM2, GFAP, HTR7, RXFP3, OPRK1, TAS2R19, MGST1, NMU, GPR55, ANXA1, NMS, FGF2, GRM6, AGTR2, CCL28, GPER1, PYY, MGST3, NPBWR2, PTGER3, CHRM5, CCL20, BDKRB1, SSTR5, HTR5A, CCL21, LPAR5, MCHR2, PMCH, TAS2R30, CCR8, GRM8, PSPN, BDKRB2, DRD3, DRD2, HEBP1, LPAR2, CCR5, GNAI3, ANGPT1, RLN3, TAS2R31, TAS2R41, ADRA1B, SSTR4, CXCL5, APOB, CXCR3, TAS2R60, NPY5R, CCL16, CCR2, ADRA2A, TAS2R40, NPSR1, TAS2R10, P2RY14, F2R, P2RY13, HCAR2, P2RY11, HTR1B, VWF, CCL25, CDC42, CCR10, CCL23, TAS2R50, GHSR, PTGDR, CORT, CXCR2, CXCL2, TAS2R4, APOE, NMUR1, GRM2, CHRM3, P2RY4, GALR3, PDYN, ARTN, PPBP, APLN, CNR2, KDR, CXCR1, S1PR2, EDNRB, SERPINE1, CSF2, HTR2A, F2, SSTR2, S1PR1, CXCR4, PNOC, APP, PLAT, TAS2R7, NPY, CALM3, NPBWR1, SOS1, GALR1, FGA, TAS2R9, HRH1, PLAUR, CCR4, OXER1, RXFP4, GDNF, CXCL6, CYP1A2, MTNR1A, CXCL3, C3AR1, CXCL11, TAS2R42, MGST2, GRM7, HCAR3, TBXA2R, GCG, F2RL3, SSTR3, GNG2, CCL19, NPW, PF4, DLG4, CHRM4, CXCL12, CCL27, RET, INSL5, TAS2R14, CASR, CRK, CNR1, CCL5, CYP3A4, TAS2R46, TAS2R45, FGB, PTGDR2, PTGER1, CXCL1, PIK3R1, PLAU, CXCR5

Column: PSP4-11-1527-s007.xlsx-Hemolytic_anemia-Node_Name
Caption: that were common to multiple drug‐ADR pairs and distinct to ADRs (Figure 3a, File **S3**)  File S3  Click here for additional data file
Genes (17): CD3G, NFKB1, FCGR1A, FCGR2A, SPTB, NRAS, CHUK, ICOS, IL2RA, FCGR3A, WAS, NFKB2, SPTA1, GRB2, CD19, TFRC, WIPF1

Column: PSP4-11-1527-s007.xlsx-Ventricular_tachycardia-Node_Name
Caption: that were common to multiple drug‐ADR pairs and distinct to ADRs (Figure 3a, File **S3**)  File S3  Click here for additional data file
Genes (98): CALCRL, ADRA2C, HTR6, GPR32, GPBAR1, PTGDR, CCL23, LHB, NPSR1, HRH2, POMC, IAPP, TSHR, GCG, GPHA2, P2RY11, FSHB, CRH, ADCYAP1, GHRHR, GIPR, VIP, PTHLH, ADRA2A, INSL3, RAMP1, HTR4, PTH2, ADORA2B, GCGR, RAMP2, PTH2R, FSHR, RLN3, RAMP3, ADRA2B, GPR150, GPR83, GPR15, SCTR, DRD5, CALCR, GHRH, NPS, ACE2, ADRB1, SAA1, AGT, CGA, CRHR1, CALCB, GPR20, VIPR1, ADRB3, ACE, GPR84, GNG2, GPHB5, MC2R, PTH1R, ADCYAP1R1, GPR27, MC3R, CALCA, GPR176, GNAI2, GNAS, GPR45, ADM, GIP, ADRA1A, APP, MC1R, RLN2, RXFP2, ADRA1B, VIPR2, PTH, EDN1, PTGIR, PTGER4, ADM2, GPR25, SCT, TSHB, RXFP1, PMCH, MC5R, PTGER2, REN, LHCGR, GLP2R, ADRA1D, ADRB2, TAAR1, GNB1, SCN5A, HTR7

Column: PSP4-11-1527-s007.xlsx-Interstitial_lung_disease-Node_Name
Caption: that were common to multiple drug‐ADR pairs and distinct to ADRs (Figure 3a, File **S3**)  File S3  Click here for additional data file
Genes (9): IFNG, STAT3, JAK2, IFNGR2, IFNGR1, JAK1, IL2RA, JAK3, IL4

Column: PSP4-11-1527-s007.xlsx-Deep_vein_thrombosis-Node_Name
Caption: that were common to multiple drug‐ADR pairs and distinct to ADRs (Figure 3a, File **S3**)  File S3  Click here for additional data file
Genes (5): F7, F3, F10, SERPINC1, F2

Column: PSP4-11-1527-s008.xlsx-AllExps-Downstream_Protein; PSP4-11-1527-s008.xlsx-DownstreamProtein-DownstreamProtein
Caption: Indeed, predicted combination effects were discovered in TWOSIDES (Table 2, full results in File **S6**)  File S6  Click here for additional data file
Genes (32): CXCR4, CNR1, OXT, CASR, CXCL12, OXTR, ITGB3, ADORA2B, CYSLTR1, KCNMA1, FGF2, RAMP1, CALM3, M6PR, PTGER3, EGF, REN, PLG, ADRB2, EDNRA, CNR2, POMC, PF4, EGFR, PTGDR2, RAMP2, F2, TACR1, ADRA1D, PTGER4, EDNRB, LRP2

Column: PSP4-11-1527-s008.xlsx-SigResTable-Unnamed_8
Caption: Indeed, predicted combination effects were discovered in TWOSIDES (Table 2, full results in File **S6**)  File S6  Click here for additional data file
Genes (6): LRP2, POMC, EGF, KCNMA1, REN, PTGER4

Column: PSP4-11-1527-s005.xlsx-sort_table_SP-NetworkClassGene
Caption: with and without the predicted combination drug for the 58 remaining class predictions (File **S5**)  File S5  Click here for additional data file
Genes (67): CALM3, SSTR5, TACR1, P2RY12, PLAT, EDNRA, PTGER1, KCNMA1, HTR4, HRH3, PTGER3, HRH2, PF4, OXT, S1PR5, GLP2R, SSTR1, ADORA1, CYSLTR1, ADRA1D, ADRB2, PLG, NFKB2, OPRD1, AVPR1A, AVPR1B, GNG2, GCGR, EGF, MLNR, CNR2, RAMP1, F2, IL2, BDKRB2, GABBR2, OPRK1, OXTR, PTGER2, LRP2, EDNRB, PTGER4, CASR, FGF2, GNRHR, POMC, EGLN1, TF, CXCL12, PTGIR, SSTR2, GABBR1, MTNR1B, CXCR1, RAMP2, PTGFR, LHCGR, HCAR2, ADRA1B, MTNR1A, CNR1, HCAR3, REN, EGFR, ADORA2B, PTGDR2, ANXA1

Column: PSP4-11-1527-s002.xlsx-Sheet1-Network_proteins
Caption: common to multiple drug‐ADR pairs and distinct to ADRs (Figure 3a, File S3 and **S4**)  File S4  Click here for additional data file
Genes (159): HLA-DQB2, IFNGR1, CNR1, FGB, HLA-DRB4, APOB, CXCR2, PDGFRB, POMC, APOA1, MT-ND1, EDN1, NDUFA12, HLA-DRB1, CCL5, FSHR, NDUFS4, CHKB, HLA-DQB1, SCT, LPAR5, OXTR, OPRK1, RHOA, NRAS, PTGDR, OPRD1, WIPF1, GPR17, PIK3R1, TTN, KNG1, SETX, CNR2, EDNRA, TACR1, ALB, FCGR3A, JAK1, IFNGR2, DRD2, ACE, F7, APP, MTNR1B, APOC1, JAK2, GAST, LDB3, CDCP1, OXT, TGFA, C3, CXCL1, RAMP3, NLRC4, SERPINC1, AGTR1, GRB2, SCN5A, SLC25A13, ADRA2A, SRC, APOA2, CCR5, NFKB1, PDGFB, LHCGR, APOE, GCG, GPR84, FN1, F2, TLN2, CXCL12, SPAST, CXCL8, IL4, SERPING1, TTR, STAT3, FPR2, FPR1, HTR1F, IFNG, GHRH, DMD, SACS, WAS, HTR2C, IAPP, CHUK, NMUR1, GHRL, PLAT, HTR1A, CFH, CXCR4, CASR, NFKB2, LPAR1, EGFR, CTSL, APOC3, PLG, BDKRB1, GRIA1, JAK3, GNB1, HADH, MTNR1A, RLN3, GFAP, PTGS2, CD19, NDUFAF2, LPAR2, GNG2, ITGB3, APOC2, STAT1, PIK3CA, GSN, FGA, BDKRB2, TP53, CD3G, NDUFA10, F10, PMCH, PLAU, ADRA2B, CCK, GJC2, PTPN11, AGTR2, FGG, CD3D, CCR6, F2R, REN, P2RY11, GPR32, DRD3, EGF, SAA1, NPHS1, IL2RA, NDUFA2, APOA4, FCGR1A, ITGA2, TFRC, AGT, FCGR2A, ITGA2B, F3, CXCL2, HP

Column: PSP4-11-1527.nxml--Unnamed_7
Caption: measured the change in Cox coefficient to estimate effects of the predicted DDIs (Table **4**)  Additional HR ratios estimated from EHR analysisDownstream proteinPOMCEGFRENLRP2PTGER4
Genes (5): REN, PTGER4, EGF, POMC, LRP2

Column: PSP4-11-1527-s003.xlsx-Hemorrhage-DME_pathway_intermediate
Caption: combinations, their relevant network proteins, and manually curated literature evidence are provided in File **S7**  File S7  Click here for additional data file
Genes (8): CHUK, CXCL12, ANXA1, F5, FGF2, F7, PLAU, F9

Column: PSP4-11-1527-s003.xlsx-Myocardial_Infarction-DME_pathway_intermediate
Caption: combinations, their relevant network proteins, and manually curated literature evidence are provided in File **S7**  File S7  Click here for additional data file
Genes (13): AKT1, PIK3CG, CNR1, F2, PLAU, INS, REN, KDR, IGF2R, KCNMA1, CXCR4, LTA, P2RY12

Column: PSP4-11-1527-s003.xlsx-Sepsis-DME_pathway_intermediate
Caption: combinations, their relevant network proteins, and manually curated literature evidence are provided in File **S7**  File S7  Click here for additional data file
Genes (9): FYN, ADRB2, TLR4, EDNRB, NFKB1, F2, ADRA1D, IL1R1, NFKBIA
